Paper: PMC10557580 (part 1 of 2)
Gene lists read by software from the paper's tables and supplementary files (Rummagene). Names were converted to human gene symbols, whatever the organism studied; row order is not kept.

Column: media-2.xlsx-2_SigEnriched_MAVS_-_or_RNase-Gene
Genes (1228): AAGAB, AAR2, AARS1, AASDHPPT, AASS, ABCB7, ABCC1, ABCD3, ABCE1, ABCF1, ABCF2, ABCF3, ABHD12, ABHD16A, ABL2, ACACA, ACAD9, ACADM, ACBD3, ACOT9, ACSL4, ADSS2, AFG2B, AGAP1, AGFG2, AGK, AGPAT3, AGPAT4, AGPAT5, AGPS, AGTPBP1, AHSA1, AHSG, AIMP1, AIMP2, AK1, AK6, AKIP1, AKR1B1, AKR7A2, ALDH1L2, ALDH3A2, ALG1, ALG11, ALG3, AMFR, ANAPC1, ANAPC7, ANKFY1, ANKLE2, ANKRD26, ANKRD28, ANKS1A, ANXA11, ANXA6, ANXA7, AP1B1, AP1G1, AP1M1, AP1S2, AP3D1, AP3M1, AP3S1, API5, APPL1, ARCN1, ARF5, ARFGAP1, ARFGAP2, ARFGEF1, ARFGEF2, ARHGAP1, ARHGAP17, ARHGAP29, ARHGAP5, ARHGAP8, ARHGDIA, ARHGEF1, ARHGEF12, ARHGEF39, ARHGEF40, ARHGEF7, ARL1, ARL10, ARL2, ARL6IP6, ARL8B, ARMC6, ARMC9, ARMCX3, ARRB2, ASNS, ASPH, ATAD1, ATAD3A, ATF6, ATG2A, ATG3, ATG4B, ATP13A1, ATP1A1, ATP1B1, ATP1B3, ATP2A2, ATP5F1A, ATP5F1B, ATP5MK, ATP6V0D1, ATP6V1A, ATP6V1H, ATXN10, AUP1, AXIN2, B4GALT7, BABAM1, BABAM2, BAG2, BAG5, BAG6, BAX, BCAS3, BCCIP, BCL2L13, BCOR, BID, BIRC2, BIRC6, BLTP3A, BPNT1, BRAT1, BRCC3, BRI3, BRI3BP, BROX, BSN, BTAF1, C2CD3, CAB39L, CACYBP, CAD, CAMK2G, CAND1, CANX, CAPN2, CAPNS1, CARD19, CARM1, CBR1, CBS, CCDC127, CCDC22, CCDC47, CCDC93, CCT2, CCT3, CCT4, CCT5, CCT6A, CCT7, CCT8, CCZ1B, CD276, CD47, CD59, CDC16, CDC23, CDC27, CDC37, CDC42BPB, CDC45, CDC50A, CDC6, CDC7, CDH5, CDK1, CDK2, CDK4, CDK5, CDK5RAP3, CDK9, CDKAL1, CDKN2A, CELSR1, CENPM, CEP112, CEP135, CEP152, CEP164, CEP192, CEP250, CEP295, CEP44, CEP57L1, CEP63, CEP72, CEP97, CERS2, CERT1, CETN2, CHCHD3, CHCHD6, CHD1L, CHD4, CHORDC1, CHP1, CHPF, CIAO2B, CIP2A, CISD1, CISD2, CKAP4, CKAP5, CLASP1, CLASP2, CLCC1, CLMN, CLN6, CLPTM1L, CLTB, CLTC, CMTR1, CNIH4, CNKSR3, CNOT1, CNOT10, CNOT11, CNOT2, CNOT3, CNOT9, COASY, COG4, COG5, COG6, COG7, COLGALT1, COMMD2, COMMD4, COMTD1, COPA, COPB1, COPE, COPG1, COPG2, COPS3, COPS4, COPZ1, COQ8A, COX11, COX15, CPNE1, CPOX, CPT2, CROCC, CSE1L, CTNNAL1, CTNNBL1, CTPS1, CUL2, CUL4B, CUL5, CUX1, CXADR, CYB5R1, CYB5R3, CYC1, DAD1, DARS1, DARS2, DCAF1, DCAKD, DCP1A, DCTN1, DCUN1D5, DDX19A, DDX39A, DDX39B, DEPDC7, DESI1, DHCR24, DHCR7, DHFR, DHRS13, DHRS7, DHRS7B, DIABLO, DIAPH1, DIAPH2, DIAPH3, DICER1, DIPK1B, DIS3, DLAT, DMAC2, DMAP1, DNAAF5, DNAJA1, DNAJA2, DNAJB1, DNAJC11, DNAJC13, DNAJC7, DNM1L, DNM2, DOLK, DPF2, DPM1, DRG1, DRG2, DTL, DTX3L, DTYMK, DVL2, DYM, DYNC1H1, DYNC1I2, DYNC1LI1, DYNC1LI2, DYNC2H1, DZIP1L, EARS2, ECD, ECHDC1, EDC3, EDC4, EEF1A1, EEF1D, EEF1E1, EEF1G, EEF2, EFL1, EI24, EIF2A, EIF2AK2, EIF2AK4, EIF2B1, EIF2B3, EIF2D, EIF4A1, EIF4A2, EIF4E, EIF4G1, EIF4G2, EIF4G3, EIF4H, EIF5A, EIF5B, ELP2, EMC2, EMC6, EML4, EPHX1, EPRS1, EPS15L1, ERGIC1, ERLIN1, ERLIN2, ESRRA, ESYT1, ESYT2, ETF1, ETFB, EXOC1, EXOC2, EXOC3, EXOC4, EXOC5, EXOC6, EXOSC1, EXOSC10, FAF1, FAF2, FAM162A, FAM171A1, FAM91A1, FANCD2, FANCI, FAR1, FAR2, FARSA, FARSB, FASN, FASTKD1, FASTKD3, FASTKD5, FAT3, FBF1, FBXO7, FEN1, FERMT2, FIGNL1, FKBP15, FKBP8, FLAD1, FLOT1, FLOT2, FNDC3A, GABARAPL2, GAK, GALK1, GALNT1, GALNT2, GANAB, GAPVD1, GARS1, GART, GAS1, GATAD2A, GATAD2B, GBF1, GCAT, GCDH, GCFC2, GCLM, GCN1, GDI2, GEMIN2, GEMIN5, GEMIN6, GET3, GET4, GFM1, GGA1, GHDC, GHITM, GIT1, GIT2, GK, GLMN, GLRX3, GLS, GMPS, GNG10, GNG5, GNL1, GNPNAT1, GOLGA2, GOLIM4, GOPC, GPAT4, GPHN, GPHRA, GPN1, GPR50, GPS1, GPX8, GRB10, GSK3B, GSPT2, GTF2I, GTPBP1, GTPBP2, GUF1, HACD3, HACL2, HAUS3, HAUS4, HAUS6, HAUS7, HAUS8, HCCS, HDHD5, HDLBP, HEATR3, HEATR5B, HECTD1, HECTD3, HELLS, HERC4, HERC5, HGH1, HIP1R, HIRA, HK1, HK2, HLA-C, HM13, HMCES, HMGCR, HNRNPLL, HOXD13, HPRT1, HPS6, HSBP1, HSD17B11, HSD17B12, HSD17B4, HSD17B7, HSP90AA1, HSP90AB1, HSP90B1, HSPA1A, HSPA2, HSPA4L, HSPA5, HSPA8, HSPA9, HSPBP1, HSPH1, HTRA2, HUWE1, HYOU1, IARS1, IDH3A, IDH3B, IFFO1, IFI44, IFIH1, IFIT1, IFIT2, IFIT3, IFIT5, IFT27, IGF1R, ILK, IMMT, IMP4, INF2, INPP5K, INTS1, INTS7, IPO11, IPO4, IPO5, IPO7, IPO8, IPO9, IREB2, IRF2BP1, IST1, KALRN, KARS1, KATNA1, KATNB1, KCTD12, KCTD3, KDELR1, KDM1A, KIF11, KIF20A, KIF21A, KIF4A, KIFBP, KNL1, KPNA1, KPNA2, KPNA3, KPNA4, KTI12, LAMP1, LAMP2, LAMTOR1, LAMTOR2, LAMTOR4, LAMTOR5, LANCL1, LARS1, LAS1L, LATS1, LBHD2, LBR, LCLAT1, LEPROT, LGALS3BP, LIG1, LMAN2, LMBR1L, LNPK, LPCAT2, LRATD2, LRBA, LRPPRC, LRRC40, LRRC47, LRRC57, LRWD1, LTN1, LZTS1, MACO1, MAD1L1, MAD2L1, MAGED1, MAGED2, MAGT1, MAN1B1, MAP2K1, MAP2K2, MAP2K7, MAP3K20, MAP3K21, MAP4K5, MAPK1, MAPK14, MARCHF7, MARCKS, MARS1, MAVS, MCCC2, MCM2, MCM3, MCM4, MCM6, MCM7, MCMBP, MCTS1, MDN1, MED12, MED23, MEN1, METAP2, METTL13, METTL2B, MFN1, MFSD8, MGAT2, MGST3, MIF, MIOS, MLF2, MMACHC, MMS19, MOB1A, MOGS, MON2, MPHOSPH9, MPP1, MPZL1, MSH2, MSH3, MSH6, MSI2, MSTO1, MT-CO2, MT-ND4, MTA1, MTA2, MTARC2, MTCH2, MTFR2, MTHFD1, MTOR, MTR, MTUS2, MTX1, MTX2, MUL1, MYO19, NAA15, NACC1, NAMPT, NBAS, NCAPD2, NCAPD3, NCAPG, NCAPG2, NCDN, NCKAP1, NCLN, NDRG1, NDRG3, NDUFA11, NDUFA5, NDUFA6, NDUFA9, NDUFB1, NDUFB10, NDUFB11, NDUFB4, NDUFS5, NDUFS7, NDUFS8, NDUFV1, NEK1, NEK2, NEK3, NEK4, NEK7, NEK9, NELFCD, NEMF, NF1, NFS1, NHEJ1, NHLRC2, NISCH, NLRX1, NMD3, NME1, NME3, NNT, NOM1, NPC1, NPHP4, NRM, NSDHL, NSF, NSFL1C, NUB1, NUBP2, NUDC, NUDCD1, NUDCD2, NUF2, NUP155, NUP188, NUP205, NUP37, NUP54, NUP88, NUP93, NVL, ODF2, OGA, OPA1, OPA3, ORC4, ORC5, OSBP, OSBPL11, OSTC, OTUB1, OTUD7B, OXSR1, PACSIN2, PAFAH1B2, PAICS, PAK2, PALS2, PARS2, PATL1, PAXIP1, PCBP1, PCBP2, PCDH7, PCK2, PCNT, PDCD2L, PDCD6, PDCD6IP, PDHB, PDIA6, PDK1, PDS5A, PDXDC1, PEX1, PEX11B, PEX14, PEX3, PFAS, PGAP4, PGRMC1, PGRMC2, PHB1, PHB2, PHGDH, PHKA2, PI4KA, PIAS1, PICALM, PIGG, PIK3C3, PIK3CA, PIK3R1, PIK3R4, PITPNB, PKN1, PKN2, PLA2G4A, PLAA, PLK1, PLSCR1, PML, PMVK, PNP, POC1A, POC5, POLA1, POLA2, POLD1, POLDIP2, POLR1C, POLR3C, POLR3E, POMGNT2, PPA1, PPM1F, PPP1R7, PPP2R1A, PPP2R2A, PPP2R3C, PPP4C, PPP4R1, PPP6R3, PRAF2, PRDX6, PREB, PRICKLE3, PRKAA1, PRKAA2, PRKACA, PRKACB, PRKAR2A, PRKCD, PRKD3, PRKDC, PSMA1, PSMA3, PSMA7, PSMB2, PSMB4, PSMB5, PSMB6, PSMC1, PSMC2, PSMC3, PSMC6, PSMD1, PSMD11, PSMD12, PSMD13, PSMD14, PSMD2, PSMD3, PSMD4, PSMD8, PSME3, PSMG1, PTDSS1, PTDSS2, PTGES3, PTGR3, PTP4A2, PTPA, PTPN1, PTPN23, PTPRA, PTPRK, PXMP2, PYCR1, QARS1, RAB11A, RAB13, RAB14, RAB18, RAB1B, RAB29, RAB2A, RAB3GAP1, RAB3GAP2, RAB6A, RAB8A, RABGAP1, RABGAP1L, RAC1, RAD21, RAD54L2, RALA, RALGAPA1, RAN, RANGAP1, RAP1GDS1, RAP2C, RAPGEF6, RARS1, RASA1, RAVER1, RBM27, RBSN, RCE1, RDH10, RELCH, RER1, RHBDD2, RHEB, RHOT1, RHOT2, RHOU, RIC8A, RICTOR, RIOK1, RIPK1, RIPK4, RNASEH2A, RNF126, RNF170, RNF5, RNGTT, RNPEP, RPA3, RPAP1, RPGRIP1L, RPN1, RPRD1A, RPRD1B, RPRD2, RPS6KA3, RPS6KA5, RPS6KB2, RPTOR, RRAGC, RRP8, RSU1, RTN4, RUFY1, RUVBL1, RUVBL2, S100A11, S100A2, SAMD1, SAMHD1, SAMM50, SAR1A, SAR1B, SARM1, SARS1, SASS6, SBNO1, SCAF8, SCFD1, SCFD2, SCML2, SCO2, SCYL1, SCYL2, SEC14L1, SEC16A, SEC22B, SEC23A, SEC23B, SEC24A, SEC24B, SEC24C, SEC31A, SEC61A1, SEC61A2, SEC63, SEPTIN2, SEPTIN6, SEPTIN7, SERPINH1, SESN2, SETD3, SFT2D2, SFXN1, SFXN4, SGPL1, SH3BP4, SHC1, SHMT2, SHOC2, SIRT2, SKIC3, SLC1A3, SLC25A1, SLC25A10, SLC25A11, SLC25A12, SLC25A13, SLC25A20, SLC25A22, SLC25A3, SLC25A30, SLC25A33, SLC25A4, SLC25A5, SLC25A6, SLC27A4, SLC2A1, SLC30A5, SLC30A6, SLC30A7, SLC35F6, SLC38A1, SLC38A2, SLC39A1, SLC39A10, SLC39A14, SLC39A7, SLC4A7, SLC7A1, SLC7A5, SLK, SMARCA4, SMARCAD1, SMARCC1, SMARCD2, SMARCE1, SMC2, SMC3, SMC5, SMCHD1, SMN1, SMPD4, SNAP47, SND1, SNX17, SNX5, SNX6, SPAG9, SPART, SPC24, SPC25, SPCS2, SPR, SPTLC2, SQSTM1, SRM, SRP19, SRP54, SRP68, SRPRA, SRPRB, SSR4, ST13, ST7, STAG2, STAT5A, STIL, STK25, STK39, STK4, STOML2, STRN4, STT3A, STT3B, STX18, STXBP1, STXBP2, STXBP4, SUCLA2, SUPT5H, SURF4, SYMPK, TANC1, TARBP1, TAX1BP1, TBC1D10B, TBC1D15, TBC1D23, TBC1D4, TBCB, TBCC, TBCD, TBCE, TBK1, TCF25, TCP1, TDP2, TDRD7, TECR, TELO2, THEM6, THUMPD3, TICRR, TIMELESS, TIMM17B, TIMM21, TIMM44, TIMM50, TIPRL, TLCD3A, TLN1, TM9SF1, TMCO1, TMED10, TMEM109, TMEM11, TMEM126A, TMEM165, TMEM177, TMEM201, TMEM245, TMEM254, TMEM33, TMEM41B, TMEM70, TMEM97, TMT1A, TMX1, TNIP1, TNPO1, TNPO2, TNPO3, TOMM22, TOMM40, TOMM70, TOP3A, TOR1AIP1, TRABD, TRAF1, TRAF2, TRAF3, TRAF6, TRAFD1, TRAM1, TRAP1, TRAPPC3, TRIM4, TRIP12, TRIP13, TRIP4, TRMT112, TROAP, TRRAP, TRUB1, TSC1, TSC2, TSEN15, TSEN34, TSFM, TSG101, TSN, TSNAX, TSPO, TSR3, TTC28, TTF2, TTI1, TTK, TTLL12, TUBAL3, TUBB8, TUBG1, TUBGCP2, TUBGCP3, TXN, TXNDC5, UBA1, UBA5, UBAC2, UBE2D3, UBE2E1, UBE2K, UBE2M, UBE2N, UBE2O, UBE2S, UBE2V1, UBE2Z, UBE3C, UBE4A, UBL4A, UBR5, UBXN6, UBXN7, UCHL1, UCHL5, UFL1, UGGT1, UMPS, UNC45A, UQCR10, UQCRC1, UQCRC2, USO1, USP1, USP10, USP19, USP30, USP7, USP9X, VAC14, VAPA, VAPB, VARS1, VAT1, VCP, VCPIP1, VDAC1, VDAC2, VDAC3, VIPAS39, VKORC1, VKORC1L1, VPS13C, VPS18, VPS25, VPS26B, VPS26C, VPS33A, VPS33B, VPS35, VPS36, VPS45, VPS50, VPS51, VPS52, VPS53, VRK1, VRK2, VTA1, WAPL, WARS1, WASHC5, WDFY1, WDR11, WDR18, WDR26, WDR45, WDR62, WFS1, WNK1, WRNIP1, XPO1, XPO4, XPO5, XPO6, XPO7, XPOT, XPR1, YEATS2, YIPF5, YKT6, YRDC, ZC3H7A, ZC3HAV1L, ZC3HC1, ZDHHC17, ZDHHC4, ZFYVE16, ZFYVE26, ZMYM1, ZMYM3, ZNF324, ZNF622, ZNHIT2, ZSWIM8, ZW10, ZWILCH

Column: media-2.xlsx-3_SigEnriched_CRAPome-Gene
Genes (1215): AAGAB, AAR2, AARS1, AASDHPPT, AASS, ABCB7, ABCC1, ABCD3, ABCE1, ABCF1, ABCF2, ABCF3, ABHD12, ABHD16A, ABL2, ACACA, ACAD9, ACADM, ACBD3, ACOT9, ACSL4, ADSS2, AFG2B, AGAP1, AGFG2, AGK, AGPAT3, AGPAT4, AGPAT5, AGPS, AGTPBP1, AHSA1, AHSG, AIMP1, AIMP2, AK1, AK6, AKIP1, AKR1B1, AKR7A2, ALDH1L2, ALDH3A2, ALG1, ALG11, ALG3, AMFR, ANAPC1, ANAPC7, ANKFY1, ANKLE2, ANKRD26, ANKRD28, ANKS1A, ANXA11, ANXA6, ANXA7, AP1B1, AP1G1, AP1M1, AP1S2, AP3D1, AP3M1, AP3S1, API5, APPL1, ARCN1, ARF5, ARFGAP1, ARFGAP2, ARFGEF1, ARFGEF2, ARHGAP1, ARHGAP17, ARHGAP29, ARHGAP5, ARHGAP8, ARHGDIA, ARHGEF1, ARHGEF12, ARHGEF39, ARHGEF40, ARHGEF7, ARL1, ARL10, ARL2, ARL6IP6, ARL8B, ARMC6, ARMC9, ARMCX3, ARRB2, ASNS, ASPH, ATAD1, ATAD3A, ATF6, ATG2A, ATG3, ATG4B, ATP13A1, ATP1A1, ATP1B1, ATP1B3, ATP2A2, ATP5F1A, ATP5F1B, ATP5MK, ATP6V0D1, ATP6V1A, ATP6V1H, ATXN10, AUP1, AXIN2, B4GALT7, BABAM1, BABAM2, BAG2, BAG5, BAG6, BAX, BCAS3, BCCIP, BCL2L13, BCOR, BID, BIRC2, BIRC6, BLTP3A, BPNT1, BRAT1, BRCC3, BRI3, BRI3BP, BROX, BSN, BTAF1, C2CD3, CAB39L, CACYBP, CAD, CAMK2G, CAND1, CANX, CAPN2, CAPNS1, CARD19, CARM1, CBR1, CBS, CCDC127, CCDC22, CCDC47, CCDC93, CCT2, CCT3, CCT4, CCT5, CCT6A, CCT7, CCT8, CCZ1B, CD276, CD47, CD59, CDC16, CDC23, CDC27, CDC37, CDC42BPB, CDC45, CDC50A, CDC6, CDC7, CDH5, CDK1, CDK2, CDK4, CDK5, CDK5RAP3, CDK9, CDKAL1, CDKN2A, CELSR1, CENPM, CEP112, CEP135, CEP152, CEP164, CEP192, CEP250, CEP295, CEP44, CEP57L1, CEP63, CEP72, CEP97, CERS2, CERT1, CETN2, CHCHD3, CHCHD6, CHD1L, CHD4, CHORDC1, CHP1, CHPF, CIAO2B, CIP2A, CISD1, CISD2, CKAP4, CKAP5, CLASP1, CLASP2, CLCC1, CLMN, CLN6, CLPTM1L, CLTB, CLTC, CMTR1, CNIH4, CNOT1, CNOT10, CNOT11, CNOT2, CNOT3, CNOT9, COASY, COG4, COG5, COG6, COG7, COLGALT1, COMMD2, COMMD4, COMTD1, COPA, COPB1, COPE, COPG1, COPG2, COPS3, COPS4, COPZ1, COQ8A, COX11, COX15, CPNE1, CPOX, CPT2, CROCC, CSE1L, CTNNAL1, CTNNBL1, CTPS1, CUL2, CUL4B, CUL5, CUX1, CXADR, CYB5R1, CYB5R3, CYC1, DAD1, DARS1, DARS2, DCAF1, DCAKD, DCP1A, DCTN1, DCUN1D5, DDX19A, DDX39A, DDX39B, DEPDC7, DESI1, DHCR24, DHCR7, DHFR, DHRS13, DHRS7, DHRS7B, DIABLO, DIAPH1, DIAPH2, DIAPH3, DICER1, DIPK1B, DIS3, DLAT, DMAC2, DMAP1, DNAAF5, DNAJA1, DNAJA2, DNAJB1, DNAJC11, DNAJC13, DNAJC7, DNM1L, DNM2, DOLK, DPF2, DPM1, DRG1, DRG2, DTL, DTX3L, DTYMK, DVL2, DYM, DYNC1H1, DYNC1I2, DYNC1LI1, DYNC1LI2, DYNC2H1, DZIP1L, EARS2, ECD, ECHDC1, EDC3, EDC4, EEF1A1, EEF1D, EEF1E1, EEF1G, EEF2, EFL1, EI24, EIF2A, EIF2AK2, EIF2AK4, EIF2B1, EIF2B3, EIF2D, EIF4A1, EIF4A2, EIF4E, EIF4G1, EIF4G2, EIF4G3, EIF4H, EIF5A, EIF5B, ELP2, EMC2, EMC6, EML4, EPHX1, EPRS1, EPS15L1, ERGIC1, ERLIN1, ERLIN2, ESRRA, ESYT1, ESYT2, ETF1, ETFB, EXOC1, EXOC2, EXOC3, EXOC4, EXOC5, EXOC6, EXOSC1, EXOSC10, FAF1, FAF2, FAM162A, FAM171A1, FAM91A1, FANCD2, FANCI, FAR1, FAR2, FARSA, FARSB, FASN, FASTKD1, FASTKD3, FASTKD5, FAT3, FBF1, FBXO7, FEN1, FERMT2, FIGNL1, FKBP15, FKBP8, FLAD1, FLOT1, FLOT2, FNDC3A, GABARAPL2, GAK, GALK1, GALNT1, GALNT2, GANAB, GAPVD1, GART, GAS1, GATAD2A, GATAD2B, GBF1, GCAT, GCDH, GCFC2, GCLM, GCN1, GDI2, GEMIN2, GEMIN5, GEMIN6, GET3, GET4, GFM1, GGA1, GHDC, GHITM, GIT1, GIT2, GK, GLMN, GLRX3, GLS, GMPS, GNG10, GNG5, GNL1, GNPNAT1, GOLGA2, GOLIM4, GOPC, GPAT4, GPHN, GPHRA, GPN1, GPR50, GPS1, GPX8, GRB10, GSK3B, GSPT2, GTF2I, GTPBP1, GTPBP2, GUF1, HACD3, HACL2, HAUS3, HAUS4, HAUS6, HAUS7, HAUS8, HCCS, HDHD5, HDLBP, HEATR3, HEATR5B, HECTD1, HECTD3, HELLS, HERC4, HERC5, HGH1, HIP1R, HIRA, HK1, HK2, HLA-C, HM13, HMCES, HMGCR, HNRNPLL, HOXD13, HPRT1, HPS6, HSBP1, HSD17B11, HSD17B12, HSD17B4, HSD17B7, HSP90AA1, HSP90AB1, HSP90B1, HSPA1A, HSPA2, HSPA4L, HSPA5, HSPA8, HSPA9, HSPBP1, HSPH1, HTRA2, HUWE1, HYOU1, IARS1, IDH3A, IDH3B, IFFO1, IFI44, IFIH1, IFIT1, IFIT2, IFIT3, IFIT5, IFT27, IGF1R, ILK, IMMT, IMP4, INF2, INPP5K, INTS1, INTS7, IPO11, IPO4, IPO5, IPO7, IPO8, IPO9, IREB2, IRF2BP1, IST1, KALRN, KARS1, KATNA1, KATNB1, KCTD12, KCTD3, KDELR1, KDM1A, KIF11, KIF20A, KIF21A, KIF4A, KIFBP, KNL1, KPNA1, KPNA2, KPNA3, KPNA4, KTI12, LAMP1, LAMP2, LAMTOR1, LAMTOR2, LAMTOR4, LAMTOR5, LANCL1, LARS1, LAS1L, LATS1, LBR, LCLAT1, LEPROT, LGALS3BP, LIG1, LMAN2, LMBR1L, LPCAT2, LRATD2, LRBA, LRPPRC, LRRC40, LRRC47, LRRC57, LRWD1, LTN1, LZTS1, MACO1, MAD1L1, MAD2L1, MAGED1, MAGED2, MAGT1, MAN1B1, MAP2K1, MAP2K2, MAP2K7, MAP3K20, MAP3K21, MAP4K5, MAPK1, MAPK14, MARCKS, MAVS, MCCC2, MCM2, MCM3, MCM4, MCM6, MCM7, MCMBP, MCTS1, MDN1, MED12, MED23, MEN1, METAP2, METTL13, METTL2B, MFN1, MFSD8, MGAT2, MGST3, MIF, MIOS, MLF2, MMACHC, MMS19, MOB1A, MOGS, MON2, MPHOSPH9, MPP1, MPZL1, MSH2, MSH3, MSH6, MSI2, MSTO1, MT-CO2, MT-ND4, MTA1, MTA2, MTCH2, MTFR2, MTHFD1, MTOR, MTR, MTUS2, MTX1, MTX2, MUL1, MYO19, NAA15, NACC1, NAMPT, NBAS, NCAPD2, NCAPD3, NCAPG, NCAPG2, NCDN, NCKAP1, NCLN, NDRG1, NDRG3, NDUFA11, NDUFA5, NDUFA6, NDUFA9, NDUFB1, NDUFB10, NDUFB11, NDUFB4, NDUFS5, NDUFS7, NDUFS8, NDUFV1, NEK1, NEK2, NEK3, NEK4, NEK7, NEK9, NELFCD, NEMF, NF1, NFS1, NHEJ1, NHLRC2, NISCH, NLRX1, NMD3, NME1, NME3, NNT, NOM1, NPC1, NPHP4, NRM, NSDHL, NSF, NSFL1C, NUB1, NUBP2, NUDC, NUDCD1, NUDCD2, NUF2, NUP155, NUP188, NUP205, NUP37, NUP54, NUP88, NUP93, NVL, ODF2, OGA, OPA1, OPA3, ORC4, ORC5, OSBP, OSBPL11, OSTC, OTUB1, OTUD7B, OXSR1, PACSIN2, PAFAH1B2, PAICS, PAK2, PARS2, PATL1, PAXIP1, PCBP1, PCBP2, PCDH7, PCK2, PCNT, PDCD2L, PDCD6, PDCD6IP, PDHB, PDIA6, PDK1, PDS5A, PDXDC1, PEX1, PEX11B, PEX14, PEX3, PFAS, PGAP4, PGRMC1, PGRMC2, PHB1, PHB2, PHGDH, PHKA2, PI4KA, PIAS1, PICALM, PIGG, PIK3C3, PIK3CA, PIK3R1, PIK3R4, PITPNB, PKN1, PKN2, PLA2G4A, PLAA, PLK1, PLSCR1, PML, PMVK, PNP, POC1A, POC5, POLA1, POLA2, POLD1, POLDIP2, POLR1C, POLR3C, POLR3E, POMGNT2, PPA1, PPM1F, PPP1R7, PPP2R1A, PPP2R2A, PPP2R3C, PPP4C, PPP4R1, PPP6R3, PRAF2, PRDX6, PREB, PRICKLE3, PRKAA1, PRKAA2, PRKACA, PRKACB, PRKAR2A, PRKCD, PRKD3, PRKDC, PSMA1, PSMA3, PSMA7, PSMB2, PSMB4, PSMB5, PSMB6, PSMC1, PSMC2, PSMC3, PSMC6, PSMD1, PSMD11, PSMD12, PSMD13, PSMD14, PSMD2, PSMD3, PSMD4, PSMD8, PSME3, PSMG1, PTDSS1, PTDSS2, PTGES3, PTGR3, PTP4A2, PTPA, PTPN1, PTPN23, PTPRA, PTPRK, PXMP2, PYCR1, RAB11A, RAB13, RAB14, RAB18, RAB1B, RAB29, RAB2A, RAB3GAP1, RAB3GAP2, RAB6A, RAB8A, RABGAP1, RABGAP1L, RAC1, RAD21, RAD54L2, RALA, RALGAPA1, RAN, RANGAP1, RAP1GDS1, RAP2C, RAPGEF6, RARS1, RASA1, RAVER1, RBM27, RBSN, RCE1, RDH10, RELCH, RER1, RHBDD2, RHEB, RHOT1, RHOT2, RHOU, RIC8A, RICTOR, RIOK1, RIPK1, RIPK4, RNASEH2A, RNF126, RNF170, RNF5, RNGTT, RNPEP, RPA3, RPAP1, RPGRIP1L, RPN1, RPRD1A, RPRD1B, RPRD2, RPS6KA3, RPS6KA5, RPS6KB2, RPTOR, RRAGC, RRP8, RSU1, RTN4, RUFY1, RUVBL1, RUVBL2, S100A11, S100A2, SAMD1, SAMHD1, SAMM50, SAR1A, SAR1B, SARM1, SASS6, SBNO1, SCAF8, SCFD1, SCFD2, SCML2, SCO2, SCYL1, SCYL2, SEC14L1, SEC16A, SEC22B, SEC23A, SEC23B, SEC24A, SEC24B, SEC24C, SEC31A, SEC61A1, SEC61A2, SEC63, SERPINH1, SESN2, SETD3, SFT2D2, SFXN1, SFXN4, SGPL1, SH3BP4, SHC1, SHMT2, SHOC2, SIRT2, SKIC3, SLC1A3, SLC25A1, SLC25A10, SLC25A11, SLC25A12, SLC25A13, SLC25A20, SLC25A22, SLC25A3, SLC25A30, SLC25A33, SLC25A4, SLC25A5, SLC25A6, SLC27A4, SLC2A1, SLC30A5, SLC30A6, SLC30A7, SLC35F6, SLC38A1, SLC38A2, SLC39A1, SLC39A10, SLC39A14, SLC39A7, SLC4A7, SLC7A1, SLC7A5, SLK, SMARCA4, SMARCAD1, SMARCC1, SMARCD2, SMARCE1, SMC2, SMC3, SMC5, SMCHD1, SMN1, SMPD4, SNAP47, SND1, SNX17, SNX5, SNX6, SPAG9, SPART, SPC24, SPC25, SPCS2, SPR, SPTLC2, SQSTM1, SRM, SRP19, SRP54, SRP68, SRPRA, SRPRB, SSR4, ST13, ST7, STAG2, STAT5A, STIL, STK25, STK39, STK4, STOML2, STRN4, STT3A, STT3B, STX18, STXBP1, STXBP2, STXBP4, SUCLA2, SUPT5H, SURF4, SYMPK, TANC1, TARBP1, TAX1BP1, TBC1D10B, TBC1D15, TBC1D23, TBC1D4, TBCB, TBCC, TBCD, TBCE, TBK1, TCF25, TCP1, TDP2, TDRD7, TECR, TELO2, THEM6, THUMPD3, TICRR, TIMELESS, TIMM17B, TIMM21, TIMM44, TIMM50, TIPRL, TLCD3A, TLN1, TM9SF1, TMCO1, TMED10, TMEM109, TMEM11, TMEM126A, TMEM165, TMEM177, TMEM201, TMEM245, TMEM254, TMEM33, TMEM41B, TMEM70, TMEM97, TMT1A, TMX1, TNIP1, TNPO1, TNPO2, TNPO3, TOMM22, TOMM40, TOMM70, TOP3A, TOR1AIP1, TRABD, TRAF1, TRAF2, TRAF3, TRAF6, TRAFD1, TRAM1, TRAP1, TRAPPC3, TRIM4, TRIP12, TRIP13, TRIP4, TRMT112, TROAP, TRRAP, TRUB1, TSC1, TSC2, TSEN15, TSEN34, TSFM, TSG101, TSN, TSNAX, TSPO, TSR3, TTC28, TTF2, TTI1, TTK, TTLL12, TUBAL3, TUBB8, TUBG1, TUBGCP2, TUBGCP3, TXN, TXNDC5, UBA1, UBA5, UBAC2, UBE2D3, UBE2E1, UBE2K, UBE2M, UBE2N, UBE2O, UBE2S, UBE2V1, UBE2Z, UBE3C, UBE4A, UBL4A, UBR5, UBXN6, UBXN7, UCHL1, UCHL5, UFL1, UGGT1, UMPS, UNC45A, UQCR10, UQCRC1, UQCRC2, USO1, USP1, USP10, USP19, USP30, USP7, USP9X, VAC14, VAPA, VAPB, VARS1, VAT1, VCP, VCPIP1, VDAC1, VDAC2, VDAC3, VIPAS39, VKORC1, VKORC1L1, VPS13C, VPS18, VPS25, VPS26B, VPS26C, VPS33A, VPS33B, VPS35, VPS36, VPS45, VPS50, VPS51, VPS52, VPS53, VRK1, VRK2, VTA1, WAPL, WARS1, WASHC5, WDFY1, WDR11, WDR18, WDR26, WDR45, WDR62, WFS1, WNK1, WRNIP1, XPO1, XPO4, XPO5, XPO6, XPO7, XPOT, XPR1, YEATS2, YIPF5, YKT6, YRDC, ZC3H7A, ZC3HAV1L, ZC3HC1, ZDHHC17, ZDHHC4, ZFYVE16, ZFYVE26, ZMYM1, ZMYM3, ZNF324, ZNF622, ZNHIT2, ZSWIM8, ZW10, ZWILCH
